Paper: PMC12606844
Source: Rummagene, which extracts columns of genes from supplementary tables. Genes are given as human symbols even where the study used another organism, and not in the table's order.

Column: 12958_2025_1474_MOESM1_ESM.docx-0-Gene
Genes (10): NEBL, CYGB, MPPED2, SCN1B, PNMA8A, SLC12A5, GRIN1, GAPDH, INPP4B, VAMP1
